Gene lists read by software from the paper's tables and supplementary files (Rummagene). Names were converted to human gene symbols, whatever the organism studied; row order is not kept.

Genes (15): ALG1 ALG10 ALG11 ALG12 ALG2 ALG3 ALG6 ALG8 ALG9 DAD1 DPAGT1 OST4 RPN1 RPN2 WBP1
Column: fpls-03-00117.nxml--Yeast
Caption: eukaryotes and substantial numbers of the associated genes have been annotated (Burda and Aebi, **1**)  Homologous yeast, human and plants genes associated with N-glycosylation and phenotypes of related plant mutantsALG7ALG13/14ALG1ALG2ALG2?ALG11ALG3ALG9ALG12ALG6ALG8ALG10STT3OST1SWP1WBP1OST2OST3 and OST6OST4OST5CWH41 (Romero et al., 1997)GTB1 (Wilkinson et al., 2006)

Paper: PMC3368311
